Paper: PMC9379683
Gene lists read by software from the paper's tables and supplementary files (Rummagene). Names were converted to human gene symbols, whatever the organism studied; row order is not kept.

Column: mmc1.xlsx-Downregulated_Genes-Muscular_Dystrophy_Correlated_Genes
Caption: Multimedia component 1
Genes (73): ABCB4 AMD1 ANXA7 APOLD1 AR ASB4 ATP6V0C BCL2 BHLHE41 CARM1 CEBPD CMBL COL9A1 COQ10B DHRS7C DPEP1 DUSP1 EDN3 EEF2K EEPD1 EFCAB6 EIF4EBP1 EML1 EPS8L1 FAM131A FBP2 FRAT2 GADD45B GADD45G GLB1L2 H1-2 HBEGF HSBP1L1 IL6R IRF5 IRX3 JAK2 JPH1 KLHL31 MAFF MATK METTL21C MLF1 MSS51 MT2A MYC NFATC2 NR4A1 NUDCD3 OPTN PARM1 PDE7A PFKFB3 PLPP7 PROCR PTP4A3 PTS RCAN2 RGCC RHOBTB3 RPL29 SERPINE1 SIK1 SLC25A25 SLC37A4 SPSB1 TCEA3 TOB2 TRIM63 TSC22D4 TSPAN8 ZNF23 ZNF503
